Paper: PMC12804082
Source: Rummagene, which extracts columns of genes from supplementary tables. Genes are given as human symbols even where the study used another organism, and not in the table's order.

Column: 41586_2025_9882_MOESM4_ESM.xlsx-Cirrhotic_pts_Ext_Data_Fig1a-Cirrhotic_patients_University_Hospital_of_Heraklion_Crete
Genes (10): C12orf57 C2 BBS9 C6 C4A SUPT20H PLAC8 C5 C9 C3
